Paper: PMC10570181
Source: Rummagene, which extracts columns of genes from supplementary tables. Genes are given as human symbols even where the study used another organism, and not in the table's order.

Column: 10654_2023_1038_MOESM1_ESM.docx-4-Protein; 10654_2023_Article_1038.nxml--Protein; 10654_2023_Article_1038.nxml--Gene_name
Caption: Supplementary file1 (DOCX 2876 KB)
Genes (8): TXNDC15, NUDT5, EFEMP1, OGN, SCAMP3, LRP11, PRDX6, ITIH3

Column: 10654_2023_1038_MOESM2_ESM.xlsx-eT1_List-Gene_name
Caption: Supplementary file2 (XLSX 357 KB)
Genes (1454): CD244, SUGT1, CRADD, AKT1S1, ATG4A, STXBP3, ADAMTS13, GLRX, CD300LF, FXYD5, CTF1, MCAM, FKBP1B, ICAM1, CXCL14, CRLF1, TSPAN1, NRP1, IL18, AREG, IMPA1, SOD1, KITLG, GGT5, GZMH, CSF3, CHI3L1, AIFM1, PAMR1, HCLS1, LYPD1, MMP3, WIF1, DSC2, PAK4, PLPBP, IL6, IL1RAP, HEBP1, LY9, ADAMTS15, CRHR1, IL5RA, FMR1, CNTN3, DUOX2, IL10, CA3, HSPB1, FMNL1, TPP1, EPO, SULT1A1, EDAR, JAM2, TGFBI, COPE, PQBP1, TXNDC15, SDC4, CCL23, CSF2RA, IL17RA, PPM1A, GGA1, ENPP7, SCGN, RANGAP1, EREG, ANKRD54, BACH1, CD38, OSCAR, IL17F, CSF1, CCL19, OGN, EPHB4, NOS1, PDGFRB, GYS1, PSMA1, AMBN, TIGAR, IDUA, PILRA, BMP6, PTPRS, NPM1, DPEP2, PPCDC, PTGDS, RSPO1, CDH5, PSMG3, SFTPA2, SPINK6, CCL5, CASP1, NFATC3, NDRG1, SMARCA2, GOLM2, MUC13, AMY2A, CD69, AGER, GFRA1, MERTK, IKBKG, PLAU, CXCL10, ANGPTL2, CXCL12, MITD1, CPXM1, MMP13, AGR3, DTX3, PSPN, VAMP5, CTSZ, ODAM, CD164, CXCL8, ANPEP, CRX, GPNMB, SNAP23, WFIKKN1, CD300E, PSME1, VSTM1, KLK4, RAB37, LTBP2, ARHGAP1, NADK, MAP2K6, GLB1, C2, HK2, KIT, BAG3, KLK8, SCARF2, INHBC, CKAP4, IRAG2, DARS1, TBL1X, TIMP1, CHRDL1, SUMF2, IL15RA, HLA-E, APLP1, GNE, CD160, IL18RAP, VPS53, AGRN, CD200, KLK10, GOPC, PLXNB2, MNDA, EGFL7, AZU1, ENTPD6, PPP1R12A, ILKAP, NT5E, ICAM3, ARHGAP25, SMOC1, PCDH17, ERBB2, SRP14, FCGR2B, SERPINA9, RRM2B, IGFBP6, VSIR, CXCL11, DLK1, CERT1, ARHGEF12, RBP5, SIRT5, CCL2, CEACAM21, TNFRSF4, CA6, RET, PDGFB, CPM, LAMP3, FGFBP1, CDON, GPC1, KLB, GDNF, SERPINA12, ANGPTL4, LCN2, TNFRSF8, HPGDS, HSPB6, BST1, CST5, SNCG, GRK5, CLEC5A, KRT19, IGFBP3, CXCL1, MEP1B, ARSB, CA12, HSPG2, DNAJB8, EIF4G1, SCARB1, ADM, ITM2A, THY1, LGALS8, GFER, FAM3C, PFDN2, TBC1D23, IL17RB, SFRP1, DRAXIN, AMBP, PDGFC, NUDT2, GP6, OXT, MYO9B, CD274, RASSF2, AGRP, NTF4, DSG3, ROBO1, CD93, GHRHR, HNMT, CTSL, KDR, TRAF2, CCL17, NXPH1, ULBP2, FABP1, GCG, AKR1C4, FABP9, LAT2, NCAM1, SERPINE1, SPINT2, CEACAM1, IL12RB1, CEACAM3, TGFBR2, SLAMF6, LPCAT2, TDRKH, CD22, GLT8D2, ITIH3, CORO1A, CCL25, PLA2G10, NOTCH1, PVALB, CTSC, STAMBP, TBCC, ZBTB16, ACY1, PEAR1, SLIT2, IL17D, HAGH, LILRB5, CCL13, CTRB1, PTPRM, EPHA1, ADGRG1, FBP1, CRACR2A, INPP1, IL12B, LIF, SCARA5, FKBP5, L1CAM, GPR37, BAIAP2, HEXIM1, FST, RBKS, CALB1, CCL18, PBLD, RARRES1, CLSTN2, MFAP5, LACTB2, IL1R2, CIAPIN1, RETN, KIR2DL3, CR2, CCL28, HPCAL1, NCAN, SNAP29, LILRB1, DBI, GFAP, PCOLCE, BRK1, METAP1D, SPON1, IL24, OGFR, TXLNA, LIFR, GALNT2, FKBP4, REG4, IL3RA, IL34, NDUFS6, LAG3, TACC3, COL18A1, FCAR, CTSD, IL20RA, EIF5A, DBNL, LY75, TCL1B, CLEC4A, MB, RUVBL1, FCRL1, CDH3, LBP, PPP1R2, PRELP, ICAM4, FHIT, SCG3, PDGFA, IFNL1, CD302, AOC1, TP53INP1, FCRL6, PDP1, SORT1, LTA4H, PDCD1, CLEC7A, HYOU1, GRAP2, COL9A1, DDC, OMD, BAX, ACVRL1, LAMA4, SEMA3F, NPTX1, CLEC4G, NAAA, S100A11, SERPINB1, CLEC14A, SERPINB6, EPHB6, BTC, C1QTNF1, LY96, CA4, KLK12, PADI4, TIE1, CDSN, CREG1, JCHAIN, ADGRG2, TAFA5, TST, DNER, IFNGR1, TANK, ITGB1, SSC4D, PREB, MZB1, HNRNPK, PRDX6, SERPINB9, PAPPA, NGF, NID2, LGALS3, NCK2, SPRY2, SLITRK6, ADCYAP1R1, PTK7, TNFRSF19, VNN2, ARSA, NINJ1, ISLR2, CXCL5, PIGR, HTRA2, CES2, CXCL17, ENO1, LAIR1, THBS2, DGKZ, CAPG, UBAC1, KRT14, EGLN1, HS3ST3B1, OPTC, SFTPA1, DNPH1, CPA1, COMP, SLITRK2, USO1, VASH1, IL5, MANF, PLA2G1B, HBEGF, NPDC1, KAZALD1, PFKFB2, SCGB1A1, LTBP3, IGFBP2, FLT1, SSB, MOG, CCL7, CCN4, GDF2, RNF41, NOMO1, PLA2G2A, TREML2, NECTIN2, CD4, NRP2, ANXA3, MSRA, BOC, FAS, CD83, DNAJB1, FAM3B, SPINK5, PODXL2, RAB6B, SELP, MDK, IFNGR2, ECE1, TNFRSF13B, TINAGL1, FCRL2, ENTPD5, NPY, MSMB, OSMR, ENTPD2, SEMA4D, KIR3DL1, CLEC6A, RTN4R, VCAM1, NFASC, SH2B3, WAS, XPNPEP2, TMSB10, FIS1, GKN1, CD1C, VEGFD, CNST, BCAN, SLAMF8, KRT18, CFC1, LTA, ICOSLG, MCFD2, F11R, FETUB, RCOR1, ADAM8, DPT, PAG1, TNFRSF11A, PAEP, RILP, CCL26, DPEP1, GAS6, TNR, ACTN4, NUDT5, C1QA, KCNIP4, IL18R1, MARCO, FXN, ING1, IGSF3, CRTAC1, CD99L2, KIFBP, AMN, NMNAT1, CCN2, SCAMP3, EFNA1, BST2, PLA2G7, CD55, CLEC1B, ELOA, SMAD5, GSTP1, MATN3, S100P, CRTAM, ADAMTS8, CCL20, CLC, TRIM21, MGMT, PTS, YTHDF3, DIABLO, KRT5, DPP6, SPARC, IL33, IL17C, VSIG4, ASGR1, GSTA3, CEACAM8, DDAH1, PDCD5, PDCD1LG2, PDGFRA, PRTG, CST3, ICAM2, CXCL9, LYPD3, PPP1R9B, CALB2, CAMKK1, TNFRSF10B, MFAP3, ROR1, SPP1, RAB6A, TEK, AKT3, SORD, TNFSF12, CCN1, MSLN, PSME2, YES1, ARTN, CHIT1, GP1BA, TPSAB1, TGFA, PEBP1, DLL1, TSLP, WFDC12, FUT8, ENPP5, SPINT1, ST6GAL1, ABL1, FSTL3, REG3A, CXCL16, GALNT10, GHRL, LILRB4, IL17A, CD79B, CD46, EFEMP1, SIRPA, RASA1, RTBDN, PARK7, SIGLEC5, AGXT, FGF2, HBQ1, CD40LG, ITGB5, IL2RA, ITGB1BP1, DCTN6, GMPR, SIRPB1, CPA2, INPPL1, ATP6AP2, FASLG, WNT9A, KLK6, TNFRSF21, PVR, MESD, EPHA10, MAEA, FOLR2, IGF2R, LGALS1, CPPED1, KLK1, CES3, LAIR2, JUN, ST3GAL1, S100A16, HMBS, PXN, PGLYRP1, TNFRSF11B, BLVRB, PLXNB3, RWDD1, GALNT3, CCN5, IKZF2, PROC, PRKCQ, CASP8, TBC1D17, SCP2, LSP1, ATOX1, LPL, FGR, ADGRB3, B4GALT1, LGMN, LAMP2, SETMAR, LAT, PPIB, SMAD1, TCN2, LEFTY2, CTSF, MGLL, ATP5IF1, S100A4, BCR, CNDP1, IL6ST, CLEC4D, CGA, SLC39A14, CANT1, CASP10, CCL11, GH2, NBL1, LBR, NBN, GLOD4, TFPI, PTPRF, RGS8, IL6R, CD300LG, CD5, MRPL46, SOST, PILRB, PIK3IP1, ENG, CLEC4C, NEFL, DCN, PLAT, CGREF1, TXNDC5, CHRDL2, NCR1, PKLR, TBCB, RIGI, NUB1, CDNF, ADGRE2, HGS, ESAM, PROK1, ITGB2, CNTN5, GDF15, SMPDL3A, LTO1, PRKRA, TGM2, NUDC, CRIM1, TNFRSF13C, PRKAB1, TNXB, IGF1R, SCG2, PMVK, ACE2, BLMH, FOLR3, BIN2, REG1A, CBLN4, ANGPT2, TNFSF14, FURIN, FGF21, CLEC1A, HGF, PECAM1, FEN1, IL11, BPIFB1, CCT5, TNFRSF10A, NPTXR, IGFBP1, SLC27A4, SCRN1, FGF23, PRL, SMPD1, FAP, TGFBR3, SSC5D, BCAM, DCTN2, IL15, IL10RA, ITGB6, PSG1, SH2D1A, IL32, PARP1, ATP6V1D, CD33, PNLIPRP2, CES1, IL10RB, C2CD2L, HYAL1, NT5C3A, XCL1, GPC5, IL2RB, CX3CL1, DRG2, GH1, B4GAT1, IL1RN, RNASE3, CARHSP1, KYNU, ITGA6, SNX9, NELL2, FYB1, COMT, ANG, IL36R, APRT, SLAMF7, GGT1, GFRA2, TBC1D5, CCS, LILRB2, AXIN1, RAD23B, CXCL13, PHOSPHO1, CD8A, VCAN, IGSF8, TFF2, PSMD9, PM20D1, IVD, MAVS, TLR3, ERBB4, CCL16, F2R, TREM2, ADH4, SPON2, NSFL1C, OBP2B, IFNG, DKK1, SKAP2, FLI1, GBP2, PRSS2, CCL4, EBAG9, CRHBP, WASF1, MED18, REG1B, FLRT2, SIGLEC6, GGH, ANXA11, NME3, GZMA, ADAM23, PTPN6, SCLY, TIA1, NPPB, CLMP, KYAT1, HARS1, MASP1, HSP90B1, STC1, HMOX1, ZBTB17, DAB2, CNPY2, CLUL1, MPHOSPH8, EDIL3, PLIN1, ACAN, ADGRE5, FRZB, APBB1IP, EPCAM, TNFSF13B, CD84, CD200R1, COL4A1, CA9, CLPP, CD163, SLC39A5, SRPK2, ASAH2, CLIP2, TYRO3, CRH, SLC16A1, MAP3K5, LAP3, CALCOCO1, TFRC, ICA1, CHAC2, IDS, BID, SEMA7A, LILRA5, GFRA3, FOXO1, THBD, PRCP, CA2, MAPT, TNFRSF9, POLR2F, FKBP7, ADA2, CD34, HMOX2, NPTN, IL7, ITGB1BP2, ALDH1A1, CSTB, ITGAM, ENO2, PGF, NAMPT, PODXL, VMO1, ERBB3, IL2, PDCD6, GZMB, CD70, DPP10, ITGAV, ACOX1, IL19, PLXDC1, HSD11B1, TGFB1, GAL, SULT2A1, SCARB2, ADAMTS16, MUC16, PTEN, CCL22, SELPLG, KLK14, PAM, STX8, NPPC, TP53, DSG2, MAP4K5, NCLN, EZR, PADI2, ACAA1, DUSP3, TRIAP1, XG, CCL21, CCL15, PRDX1, CXADR, FCGR2A, PTPN1, ENAH, AK1, CA5A, PRTN3, SORCS2, UMOD, ATP6V1F, RARRES2, GP2, SPARCL1, CCL27, CALCA, VEGFA, DSG4, STC2, C19orf12, SIGLEC15, GBP4, LPO, ACP5, LRP11, CCL14, SDC1, CPB1, SFTPD, SHMT1, DKK3, SUSD2, PPP3R1, MILR1, ENPP2, LEP, CLTA, STX4, IL4R, CD99, ACP6, PLXNA4, IRAK1, SUSD1, ADAM15, CD59, ANGPTL3, NRTN, SOD2, VWF, PLTP, FES, PPY, MMP12, DOK2, KLK11, SEMA4C, DCXR, CA1, DKK4, KLK13, CPE, DCTN1, ABHD14B, TNFRSF14, PSIP1, IL22RA1, IDI2, MEGF9, GALNT7, DCBLD2, CA14, ICAM5, RP2, LRP1, MMP10, PTN, KLRB1, SIGLEC7, COL1A1, CD209, IL1B, WFDC2, LAYN, FGF19, ANXA5, TIMD4, SPINK4, LSM1, TIMP3, OLR1, IL1A, CDH15, CEP20, IGFBP4, QPCT, TFPI2, RABEPK, IL4, FADD, BCL2L11, WFIKKN2, HDGF, SERPINB8, LGALS9, PLIN3, GRN, SELE, MAGED1, ALDH3A1, CST6, S100A12, IL1R1, BTN2A1, PSRC1, NUCB2, TNFRSF6B, PRKAR1A, LTBR, MLN, EGF, PLAUR, AMY2B, ANGPTL7, HAVCR1, IL13, QDPR, MMP9, TPMT, CDC27, CNPY4, CBLIF, CRIPTO, DPP7, PLA2G15, ATP5PO, ITGB7, CDH17, REN, GFOD2, IGFBPL1, SERPINB5, SIT1, NCS1, MDGA1, METAP1, RABGAP1L, F7, CRNN, CCL3, MANSC1, STX6, PON2, SEZ6L, HS6ST1, DPY30, ANXA4, BAG6, CEP164, GNLY, F3, LHB, LYPD8, CXCL6, CD109, ITGA5, RGMA, UXS1, VWA1, BTN3A2, PCSK9, RGMB, PTX3, SEPTIN9, FOSB, ANXA10, IL20, FCRL3, STX16, MYOC, TCL1A, AGR2, CA13, MME, CCN3, CD14, LRRC25, NCAM2, TNFRSF1A, ADAM22, LGALS4, AXL, TXNRD1, FABP4, KEL, CDH1, TNFSF11, SCARF1, GUSB, CCDC80, FCN2, VTA1, APOM, DCTPP1, FCRL5, TNFRSF1B, PTPRN2, MEGF10, AMFR, STK4, P4HB, NID1, EFNA4, FCRLB, FABP6, COL6A3, CTSS, COLEC12, LILRA2, CTSV, CEBPB, CD28, LEPR, VPS37A, CD276, ADA, CRISP2, HSPA1A, ANGPT1, DAPP1, MZT1, ANGPTL1, DAG1, NFATC1, SIGLEC10, GSAP, ATF2, ALCAM, TNNI3, ARID4B, MAPK9, SCGB3A2, FOXO3, CNTN2, F9, DNMBP, CC2D1A, PNPT1, SRC, MET, TNFSF13, SERPINA11, METAP2, C4BPB, TNFAIP8, RNASET2, TNC, CDHR2, CD6, CPVL, MEPE, AARSD1, CRELD2, ARG1, APP, IRAK4, CRIP2, ALPP, TNFSF10, NTF3, CNTNAP2, APEX1, ESM1, NOS3, HLA-DRA, THBS4, KLRD1, FGF5, TMPRSS5, NFKBIE, PRDX5, EDA2R, SLAMF1, FABP2, FCER2, STIP1, OMG, DECR1, CASP2, SPINK1, ITGA11, APOH, CXCL3, THOP1, CD300C, MMP8, CDH6, IL33R, STK24, NRCAM, CLSTN1, ERP44, PTH1R, SKAP1, CEP85, CEP43, DPP4, TNFRSF12A, PLA2G4A, PRDX3, PCDH1, AKR1B1, MMP1, IFNLR1, TACSTD2, CELA3A, STK11, CDH2, CDHR1, AOC3, IL13RA1, STAT5B, GPA33, ATXN10, GLO1, CEACAM5, GUCA2A, PPME1, CETN2, MAD1L1, CLEC11A, IPCEF1, SIRT2, THPO, LYN, AFP, AHCY, NELL1, BANK1, MPO, LRRN1, SIGLEC9, BSG, USP8, CCL8, AMIGO2, CHEK2, FOLR1, MSR1, DNAJA2, CDKN1A, PRSS27, CST7, RSPO3, TSHB, BIRC2, SMOC2, ART3, SPOCK1, OSM, CDKN2D, TYMP, CNTN1, GRPEL1, XRCC4, LXN, LRIG1, BAMBI, ACTA2, CD207, EGFR, RELT, LYAR, TFF3, DKKL1, CHGB, FUCA1, TJAP1, FLT4, NECTIN4, CDC37, SIGLEC1, IL7R, CHL1, PIK3AP1, VIM, CA11, IL18BP, CRKL, SF3B4, FGFR2, MTPN, MIF, DFFA, VSTM2L, WWP2, FLT3LG, AHSP, PRTFDC1, VASN, IQGAP2, CLPS, EPHX2, TRIM5, PRSS8, LHPP, MATN2, MPI, CCL24, WASF3, TPPP3, MSTN, PI3, DDR1, MFGE8, CTSO, NTRK2, GCNT1, CDHR5, ARNT, MPIG6B, VEGFC, EPHA2, IL16, CD177, TARBP2, TIMP4, ISM1, SEZ6L2, TNF, TNFRSF10C, EPS8L2, CLSPN, NCF2, FUS, SESTD1, ERBIN, RRM2, CASP3, CD27, PON3, CLEC10A, WARS1, VAT1, KIRREL2, TMPRSS15, TPT1, CDCP1, FABP5, CD63, LY6D, CD40, SAMD9L, LDLR, MIA, HAO1, CTRC, VTCN1, NOTCH3, BGN, HAVCR2, CTSH, RBP2, CNTN4, TFF1, GSTA1, SIAE, CD2AP, CD48, RHOC, MMP7, NTRK3, AIF1, FCGR3B, ROBO2, CD74, FLT3, GPKOW, MVK, PDLIM7, EIF4EBP1, CTSB, BMP4, VWC2, CD58, COX5B, MAX, LRPAP1, EIF4B, CHMP1A, IGFBP7
